Paper: PMC8345452
Gene lists read by software from the paper's tables and supplementary files (Rummagene). Names were converted to human gene symbols, whatever the organism studied; row order is not kept.

Column: cancers-13-03905.nxml--Protein_Name
Caption: **Table 2**  List of colon epithelium-specific protein surface markersCRC PatientsCLRN3GPA33GCNT3PIGYREG4MEP1ALGALS4Mucin 12PDCD6IPDHRS11
Genes (9): CLRN3, PIGY, GPA33, MEP1A, DHRS11, REG4, LGALS4, PDCD6IP, GCNT3
